Paper: PMC6062019
Source: Rummagene, which extracts columns of genes from supplementary tables. Genes are given as human symbols even where the study used another organism, and not in the table's order.

Column: pone.0200785.s003.xlsx-protein_alteration_linked_loci-Gene_refGene
Caption: SNP for their locus and 393 had a p-value comparable to the sentinel SNP (Methods)(**S3 Table**)  Missense SNPs that have p-values the same or similar to the sentinel SNP for their loci.(XLSX)  Click here for additional data file
Genes (289): AAGAB ABHD15 ACP2 ACYP1 ADCY6 AKAP12 ALG12 ANAPC10 AP5B1 ARHGAP27 ARMS2 ART4 ASB16 ASCC2 ATXN3 AXIN1 BARX1 BEAN1 BMP4 BRCA1 BTBD16 C11orf16 C11orf86 C14orf39 C1QTNF4 C9 CADM1 CCDC170 CCDC34 CCDC66 CCDC71 CCDC91 CCDC92 CD109 CD300LG CDCA2 CEP120 CEP295NL CEP89 CHD6 CIMIP6 CLDN23 CNOT12 CNTROB CPEB2 CPED1 CPN1 CRELD2 CRIP1 CRTC3 CSTPP1 CYFIP1 DAB2IP DCAF12 DENND2B DEPTOR DNAH10 DNAJC15 DOP1A DOT1L DSPP DST EDEM2 EEF2K EFCAB5 ELMO3 EMILIN3 EP300 ERC2 ERI1 ERP27 ESPL1 F2 FAAP24 FAM111A FAM167A FAM186A FAT1 FAT3 FBLN1 FBN2 FBXL19 FBXL22 FBXW5 FDFT1 FHOD3 FKBP4 G6PC3 GATAD1 GCAT GDPGP1 GNA12 GNRH1 GPAT3 GPATCH1 H2BC13 HDAC5 HIC1 HINT3 HLA-A HLA-C HOXA13 HROB HSPA1A IBSP IDUA INPP5A INSC IRS2 IRX5 JAG1 JMJD4 JUP KANSL1 KDELR3 KIAA0408 KISS1R KMT2D L3MBTL3 LGR4 LIF LINC02210-CRHR1 LPIN3 LRP3 LRP4 LRP5 LRP6 LRRC27 LRRC37A LRRC37A2 LTBP3 LYLDT1 MAP4K5 MAPK6 MAPT MBL2 MEPE MGP MICA MKX MLH3 MLPH MLX MMP14 MN1 MPP3 MS4A4A MS4A6A MS4A6E MST1R MTMR3 MUC22 MYH7B NAA38 NACA NAGLU NEK9 NFATC4 NKAPL NKX1-1 NOC2L NQO1 NSRP1 OR12D3 OR2B2 OR4B1 OR4C11 OR4X1 OR8S1 OR8U3 P2RX3 PAPSS2 PCNT PCNX3 PDE8A PDLIM5 PFKM PGAP6 PGBD1 PGM3 PHF2 PIEZO1 PIGN PILRB PINX1 PITX1 PJA2 PKD1 PKD2 PKD2L1 PLCG1 PLEKHG4 PLET1 PLXNB2 PNPO POM121L2 PRAG1 PRKAG1 PRODH PRR14 PRSS55 PTCH1 PTGES3 PTPN13 RAPSN RFNG RGMA RHPN2 RMND1 RNMT RP1L1 RREB1 RSPO2 SBNO1 SEMA4B SFRP4 SGSM2 SH2D3C SHBG SHROOM1 SIPA1 SIRAL2 SIX6 SLC24A1 SLC29A1 SLC35G5 SLC37A2 SLC39A8 SLC4A2 SLCO1B1 SMARCAD1 SMG6 SMLR1 SNAP47 SNX8 SPATA20 SPON2 SPPL2C SPTBN2 SSH2 SSTR5 STH STKLD1 SUN2 TASOR TBX4 TCIRG1 TESMIN TFAP4 THADA TJP1 TLN1 TMEM119 TMPRSS12 TNFRSF11A TNFRSF19 TNFSF11 TPCN2 TPM2 TRIOBP TRIP11 TSPYL6 TSR1 TULP4 UBAP2 UQCC3 USP17L2 USP17L7 USP31 VASN VPS13B VTN WNT1 WNT16 WWC2 YDJC ZBED4 ZBTB4 ZC2HC1C ZFP36L2 ZHX3 ZNF283 ZNF408 ZNF438 ZNF484 ZNF646 ZNF76 ZNF774 ZNF800

Column: pone.0200785.s005.xlsx-Estrada-Unnamed_2
Caption: direction and p-values below p = 8x10-4, which is the cutoff for Bonferroni significance (**S5 Table**)  Validation of previously-identified SNPs with associations to BMD.(XLSX)  Click here for additional data file
Genes (41): ABCF2 ANAPC1 AXIN1 CDKAL1 CPED1 CPN1 CYLD DHH DNM3 ERC1 FOXL1 FUBP3 GPATCH1 HROB IDUA INSIG2 JAG1 KCNMA1 KLHL42 LEKR1 LIN7C MAPT MARK3 MBL2 MEPE MIMS1 MPP7 NTAN1 PKDCC PTX4 RPS6KA5 SALL1 SMG6 SOST SOX9 SPTBN1 SUPT3H TMEM263 TNFRSF11A USF3 WNT16

Column: pone.0200785.s005.xlsx-Moayyeri-Unnamed_2
Genes (7): CCDC170 ESR1 GPATCH1 RSPO3 SPTBN1 TMEM135 WNT16
